Paper: PMC12477811
Gene lists read by software from the paper's tables and supplementary files (Rummagene). Names were converted to human gene symbols, whatever the organism studied; row order is not kept.

Column: 13073_2025_Article_1529.nxml-Table_3-Gene
Genes (60): OPA1, RSPH9, NOTCH3, MPL, PAX2, EYS, ADAT3, ATP7B, RP1, MYO7A, MERTK, APC, CAPN3, UGT1A1, COL4A4, PROM1, PKD1, IMPG2, CRB1, ANO5, LDLR, KCNV2, GNE, SPG11, VHL, USH2A, PTPN11, BEST1, HBB, G6PD, SORD, DYSF, CYP2U1, HBA2, MT-ND4, TTN, CBS, MC4R, MPV17, COL1A1, SCN5A, CYP21A2, SCN4A, SGCA, NF1, DNAH11, CYP4F22, CA2, ABCA4, DCAF17, IRF6, SOD1, CNGB1, SETX, CYP1B1, OCA2, COL4A5, TULP1, CFTR, FBN1

Column: 13073_2025_1529_MOESM1_ESM.xlsx-Sheet1-Unnamed_10
Genes (672): GBA2, PDHB, SCN5A, TNPO3, PROKR2, ADGRG2, INS, SLC36A2, KLHL24, ACVR1, MSH2, PAX4, EZH1, CC2D1A, CABP4, PNPLA6, BBS1, FGD4, ITPR3, NPHP4, GLRA1, ADA2, POLG, CLRN1, HJV, SPTBN1, ADCY5, AEBP1, BBS5, HBA1, SPTA1, SIN3A, CLCN5, RBP3, POLD1, SACS, POC1B, DOK7, PDCD6IP, PKD1L1, MYH2, PTH1R, TBC1D2B, ZNF668, KISS1R, L2HGDH, ABCB4, CIBAR1, SLC4A11, SPRED1, F11, COL9A3, CAMTA1, PRDX3, ATP1A2, SLC5A1, TP63, BTD, NRAS, WAC, OPTN, ST14, CACNA2D4, COL18A1, LMX1B, ECEL1, CHD7, ADGRV1, BBS9, TTN, NEK10, FHL1, CFAP20DC, SLK, DUOX2, RSPH9, SPTBN2, P3H1, SOD1, CAPN1, HYDIN, ATRX, ARL6, KIZ, RRM2B, CTNND1, OTX2, C12orf57, COL6A2, PMS1, F7, TH, KCNV2, ASXL1, ZMIZ1, ACAD9, PRCD, AP4M1, EMC10, G6PC3, DNAJC19, NFASC, AKT2, IL12B, FKBP6, PAX2, HOMER2, PTH, CTLA4, BRCA1, TNNT3, RUNX2, TCF4, SKIC2, CA2, KCNQ2, IRF5, TWNK, GRHPR, ABHD12, NDP, SPTLC1, VPS13B, NDUFA10, TRRAP, SLC26A3, MT-ND6, CALR, COL4A5, OAT, SLC66A1, SPG7, TRIM2, ATM, SYN1, NCF1, SPTB, ALOXE3, CCNO, CNGA3, WNT1, VHL, LDHD, GATA2, NBEAL2, KCTD3, RPS26, IFITM5, SPINK1, RPE65, RAC1, CISH, USH1C, RASGRP2, MMP2, TSC2, MPL, GUCY2D, EZH2, CYP4F22, CDK5RAP2, CFAP91, LZTR1, RTEL1, PCNT, GFI1B, NF1, GCDH, PCARE, TUBB2B, ABCB11, SHANK1, CLCN1, DSG2, MPV17, LDB3, LRPAP1, FASTKD2, STX11, PYGM, HNRNPU, GRM1, MERTK, FH, RP1, H4C5, DGKE, TNNT1, IMPG2, BRCA2, PHEX, EXT1, CLN6, TREX1, GLIS3, ALDH4A1, VPS13A, WFS1, RPGR, CNGB3, KCNH2, HBA2, LBR, KRT9, C4A, KMT2A, MEN1, SYNE1, CHD4, OTULIN, CBS, TTR, STIL, DNAH7, MCFD2, CPA6, TSPAN12, TANGO2, BSCL2, BRIP1, MT-ATP6, CYP27A1, CACNA1A, SCLT1, ABCA7, TNXB, NSUN2, TYR, NSD1, RHO, WASHC5, HSPB1, PTPRQ, USP53, NOTCH3, NGLY1, SYP, ENPP1, ORAI1, NPC1, ZNF341, CACNA1G, TTLL5, COL4A1, JAG1, INSR, HACE1, CHD3, APC, AR, VPS13C, PHKB, HMBS, DNAJC21, PTRH2, COL7A1, POU4F3, NECTIN1, CDKN1B, HNF4A, ZMYND10, DYSF, ZBTB18, PKD2, TMC8, ATP1A3, CHM, CRYGD, GJB1, UCP3, MYO7A, CD55, FANCD2, PKLR, ALDH18A1, GPR143, RYR2, MT-ND1, ADAMTS10, ABCC6, PRPH2, MYH9, GJC2, EP300, COL4A2, EXT2, PRF1, CBL, ATP8B1, JAG2, SRD5A2, SLC25A42, CACNA1D, TCAP, EYS, TBCD, TFRC, CTSC, KIF22, SLC10A7, IRF6, CTNNA2, PSEN1, SERAC1, DNAH5, DMD, TRPM6, CTNS, PIGN, ALDH3A2, PAH, CNTN2, REEP1, ALG8, DYNC1H1, THPO, FCGR2B, MYH14, ADGRG1, PNLDC1, COL1A2, HAMP, ABCA1, SLC1A3, PTRHD1, ALG11, TWIST1, MRE11, MAPT, THAP1, VCAN, UGDH, CHST3, TMPRSS3, DARS1, KANSL1, CACNA1S, CAPN3, MPZ, NFXL1, STX1B, GORAB, SARS1, REEP6, F2, RYR1, MYBPC3, GLDC, ITSN1, NLRP3, DST, FGFR1, PTPN11, RAD50, PROS1, MMP13, APOE, ANO5, KCND3, SETD1A, SHOC1, NEXN, GAMT, SOX18, MEF2C, TMC1, FN1, TET2, ARSA, MCPH1, SGCA, NFKB1, MT-ND4, CLDN14, SLCO3A1, ITGB3, DNHD1, SCYL1, APTX, NME5, COL4A3, CNGA1, FANCG, CFAP418, CERKL, ANK1, AGA, CFAP44, POC5, WDR81, TUBB4A, NDUFAF6, CUX1, SQSTM1, KCNJ1, ADA, PARS2, F5, USH2A, DNAJC17, ABAT, GPATCH11, WNT7A, RPGRIP1, UNC13A, COMP, MYO15A, PQBP1, F8, HPDL, SPG11, KLKB1, FGFR3, CYP2U1, TEX11, DNAJA1, TBCE, CUBN, EDA, LDHA, MCCC2, TRAPPC6B, ATP6V0A2, LMNB1, MSH6, COG5, SLC30A10, FLNB, HARS1, SERPINF1, WAS, ZEB2, GLMN, MT-CYB, WDR91, HCN4, TECTA, CSTB, TNNT2, STX3, DCDC2, PRPF8, CLN8, SCN2A, CRB1, RNF43, TREM2, SLC12A3, ARHGEF9, PMM2, DNAH11, ITGA2B, CDK13, CLN5, LTBP3, G6PD, ZNF469, ENG, TDP1, JAK2, SCARB2, PPP1CB, RS1, SLCO2A1, LDLR, HFM1, CDH3, MC4R, CNGB1, IMPDH1, GNAS, TSPEAR, BRAF, RP2, AGPAT2, SCN8A, KMT2B, KCNJ13, CLDN16, PKD1, B4GALNT1, COLQ, KCNA2, DNASE2, CCDC39, GPIHBP1, ATF6, PGAP3, SGCE, TRMT10A, EDNRB, AXIN2, LAMA2, CHRNE, FBXO38, FRRS1L, LOXHD1, ZNF408, KMT2D, FBLN1, COL4A4, ALS2, ATP6V1B1, TCF20, PROC, APOC2, GJB2, CTSF, PKHD1, COL1A1, BSND, ABCA4, PLCE1, TUBB1, AGRN, MAG, SHANK2, RDH12, CYB5R3, CHRNG, POU3F4, KCNK4, MAPK8IP3, GPD1, DNAJC12, CTNNA3, IFT54, MMAB, RDX, WLS, CPEB1, SLC26A4, TPM1, DSP, HFE, GNE, LRRK2, ATXN1, MPIG6B, HBB, PUS1, G6PC1, GCK, TOP3A, FLT4, DSC3, CDHR1, TRIP13, LPAR6, PABPN1, PMS2, CHD8, BPNT2, KIT, PAX3, CATSPERE, MLH1, CYP1B1, CISD2, DHX32, LRBA, PTEN, STK11, MCM8, ALMS1, HSPB8, MANBA, RNF213, STUB1, PHIP, DSC2, TRPV4, CYP21A2, PEX5, KCNQ3, NR2E3, ANKRD11, SCN1A, OPA1, FBN1, SH3TC2, GAA, RAB3GAP1, STIM1, SEMA6B, TNNC1, UGT1A1, PDE6C, INPP5E, DMPK, CRX, MMUT, PRPF31, FBLN5, IFT140, RLBP1, ATP6V1A, SORD, CASR, MGP, PDE6B, ATP7B, VDR, NPHS1, ADAT3, LAMB3, AFG3L2, FAM161A, IGSF1, TTPA, COL5A2, HMGCL, SLC4A1, EPG5, CSF1R, PEPD, OCA2, TGFB2, KIF1A, PARK7, PPARG, DES, PROP1, WT1, CFTR, AIRE, CYP7B1, SPATA16, TULP1, DCTN1, C1QA, DCAF8, CPT2, ROBO3, MYO6, GCLC, NEB, TNFRSF9, GJB6, AGO2, MFN2, CTSK, COL27A1, COL2A1, CSMD1, PHKA1, PTCH1, LMNA, ABCC2, SPART, SYNGAP1, PNPO, CARMIL2, C19orf12, SETX, WDR19, GTPBP3, KCNQ1, MEFV, TSC1, VWF, TARDBP, LRP4, RIT1, BEST1, ACTB, DCAF17, TYMP, HSD17B4, PRKN, SCN4A, PROM1

Column: 13073_2025_1529_MOESM1_ESM.xlsx-Sheet1-Unnamed_16
Genes (63): CBS, B4GALNT1, IGSF1, MPL, ZIC3, SMARCA4, SLC26A4, CYP1B1, UGT1A1, SELENON, SPTAN1, CDK10, COL18A1, OPA1, VPS13B, LDLR, CNGA3, TTN, GRXCR1, GLMN, SPG7, MYO7A, GBF1, MYH14, FBN2, KIDINS220, MT-ND6, PRCD, HUWE1, PALB2, ABCC6, MAPRE2, PTH1R, NF1, FGL2, DMPK, NPHS2, SF3B1, VWF, HPS6, CYP4F22, ATM, BLM, CENPF, RDH5, ABCA4, FANCD2, MT-CO1, SPTA1, SORD, CFTR, DSP, TET2, CNGB1, DYSF, DES, RUNX1, JAK2, NF2, HBA2, HGD, ENTPD1, HBB

Column: 13073_2025_1529_MOESM1_ESM.xlsx-Sheet1-Unnamed_22
Genes (7): RYR2, KCNQ1, OTOA, UGT1A1, TP53, CYP4V2, SPRED1

Column: 13073_2025_1529_MOESM1_ESM.xlsx-Sheet1-Unnamed_36
Genes (19): COL1A1, PKD2, CTH, EYS, G6PD, NF1, GNRHR, CAPN3, COL4A4, FBN1, COL4A2, ASXL1, HFE, HBA2, HBB, COL1A2, BCHE, RNASEH2A, CHRNA2

Column: 13073_2025_1529_MOESM1_ESM.xlsx-Sheet1-Unnamed_53
Genes (21): FLNC, MSH6, LDLR, DSG2, TTN, PALB2, PTEN, HFE, TTR, GALNS, SCN5A, TNNT2, PCSK9, HNF1A, MYH7, PMS2, BRCA1, BRCA2, DSP, SDHB, ATP7B

Column: 13073_2025_1529_MOESM1_ESM.xlsx-Sheet1-Unnamed_65
Genes (421): MYO15A, LAMB3, UGT1A1, ITGB4, ACADVL, G6PC3, COQ4, DPYD, MOCS2, MMP2, MARVELD2, DNAAF3, HGSNAT, PYCR1, IBA57, DHTKD1, DYNC2H1, CYP11B2, IDUA, HPS1, COL4A4, OSGEP, ASL, GBE1, PCSK1, PIEZO2, FBXL4, ATP13A2, ERCC5, C19orf12, SLC26A4, MPI, TTI2, MMP13, LAMC2, PAH, PRDM12, RAD50, SPG11, ETFDH, ABCA4, NDUFAF5, ALDH1A3, TBCE, FGA, SKIC3, DST, BBS5, CWF19L1, PQBP1, SLC29A3, SH3TC2, ERCC4, ALG3, NPHS2, DYM, USH2A, CTSC, ECEL1, SEC23B, C2CD3, SGSH, PROC, BBS10, CLN6, CRYBB1, CPLANE1, PEX16, GUSB, PEX12, SMPD1, NEB, DLAT, LIG4, MPZL2, MKS1, SLC2A10, POLR3A, PCDH15, GALNS, DNAH11, F7, CIROZ, ALDH4A1, GMPPB, ACADSB, SUOX, LETM1, ASS1, PANK2, PNP, FECH, KIAA0586, ACAT1, USH1C, CD55, GBA1, ABCB11, CA2, MPDZ, UPB1, PRODH, CYP1B1, TTN, IFT80, MYO18B, NHLRC1, TTC19, AMPD1, CTU2, LARP7, APTX, MGP, GFM1, MEFV, LAMA2, AK2, CPT1A, ADAR, ISCA2, MTRR, LMBRD1, MYBPC3, LACC1, IRF8, FAM161A, DYSF, ECHS1, ANO5, FANCD2, PEX2, POMGNT2, CC2D1A, RBM8A, STXBP2, MPV17, SLC25A38, HJV, CEP290, AGL, PTH1R, NUBPL, PROS1, SLC19A3, CRB1, RNASEH2A, CHRNE, SLC5A1, SLC4A11, CPAP, AP4S1, DCLRE1C, SFRP4, PEX5, DIAPH1, MBD4, AGXT, BBS4, TSHR, PKD1L1, TPP1, CFTR, RFXANK, PEPD, CUL7, PNKP, SLC25A1, EVC, GALE, MMUT, ELAC2, HBA2, ESCO2, CCNO, AHI1, NPC1, PEX6, ADGRG1, FAM20A, BLTP1, NDUFAF6, HADHB, FBP1, BBS1, CLDN16, SLC22A5, GALK1, IGFBP7, CCDC39, LSS, CYP21A2, PYGL, USP53, TREX1, PCCA, DLD, AIRE, BBS2, HMGCS2, CENPF, NBN, DNAJC12, ERCC2, LBR, CYP2U1, SZT2, DNAH9, ADA2, EDAR, OPA1, MCCC2, BTD, CDK10, MFSD2A, ABCC8, FANCA, ANO10, TYR, BCHE, RSPO4, CYP4F22, PRSS56, OSTM1, SLC45A2, FMO3, CYP2R1, ABCA12, COL6A2, FCSK, G6PC1, RNASEH2B, FGD4, PKLR, MAN2B1, ETFB, EPG5, RAB27A, BCKDHA, SCO2, IFT56, GLRB, POLR3B, MMACHC, CBS, NPHS1, ROBO3, BBS7, KCNJ11, SBDS, CANT1, OTOA, CFAP418, SLC12A3, HBB, AFG3L2, EFEMP2, RARS2, SPART, HSPA9, CABP4, NPHP1, XPC, DCAF17, IRAK4, BIVM-ERCC5, MRE11, MFRP, CHST3, DNAH5, ETHE1, BRAT1, MYO7A, ABCD1, ASPM, CYP11A1, ADGRV1, LIPA, DHCR7, TH, RAG1, PLA2G6, IFT140, GRXCR1, HFE, ANTXR2, COG6, LYST, GCDH, ARSB, ALOX12B, SLC26A3, WNT7A, ERCC6L2, UFC1, GALT, CCDC40, SCNN1A, PCCB, OXCT1, ARSA, MTR, L2HGDH, FKRP, POLG, PRF1, GAA, PSMB8, NPHP4, MVK, EOGT, CDK5RAP2, TGM1, ABCC6, BBS9, CEP152, AAAS, EPS8L2, AGPAT2, ABCC2, SLC2A2, ACE, TMEM237, LOXHD1, OBSL1, OCA2, CCDC8, AMT, FANCL, AASS, DDC, AGA, CYP7B1, IVD, AMPD2, COQ8B, MLPH, CISD2, VDR, MPL, FKBP10, FARS2, KARS1, ALDH5A1, ALG8, NPHP3, ABCA3, ALDOB, ATP6V1B1, SLC34A3, BCS1L, IKBKG, CC2D2A, MICU1, CYP27B1, AP4M1, CBLIF, TSPEAR, NAGLU, HSD11B2, PMM2, TUSC3, ATP7B, GJB2, B4GALT7, PRUNE1, B3GALT6, PPA2, LONP1, ALMS1, ACADS, MMAA, CNGB1, GALC, CNGB3, DARS2, ADAT3, ASNS, GTPBP3, MYO3A, CYP11B1, CLRN1, DOK7, COL7A1, TMPRSS3, GLB1, SLC18A2, DUOX2, MUTYH, DBR1, PYCR2, ABCB4, SGCA, KCNJ1, ATP8B1, PSAP, HYDIN, SUCLA2, FANCG, CLN5, WNT10A, HBA1, ACADM, TRIP11, SERPINF1, POMT2, PKHD1, SAMHD1, ALPL, ALDH3A2, C12orf57, GNRHR, PRX, CFHR1, G6PD, ACY1, OTOF, ADA, DRC2, CRX, HOXA1, LAMA1

Column: 13073_2025_1529_MOESM1_ESM.xlsx-Sheet1-Unnamed_71
Genes (255): CDK5RAP2, EOGT, SLC19A3, MMACHC, MGAT2, TBCE, SBDS, MMP13, NAGLU, TANGO2, NPHS2, RNASEH2B, CA2, PCARE, SLC52A3, FAH, POLR3A, MYO3A, NUBPL, TNFRSF13B, MYH9, LPIN2, RAG1, CANT1, GALC, SERAC1, TMEM94, BTD, AK2, ACADM, EIF2B5, SLC45A2, PLA2G6, TELO2, MKS1, TMEM67, NBN, RBM8A, MFSD2A, MMUT, DHCR7, MPZL2, FAM161A, CYP21A2, OTOF, IBA57, PYGL, ECHS1, RSPO4, ERCC6L2, TCIRG1, POLG, MPV17, NCF1, FECH, SUOX, SLC5A1, GCDH, GAMT, ALG3, RTTN, SGCG, IVD, SLC12A3, DDC, FLG2, GUSB, CPT2, PRSS12, GALNS, OCLN, CYP27A1, MICU1, CLN6, SCN1B, HBB, WNT10B, RAB27A, NPHS1, EDAR, NUDT2, NDUFV1, MPI, NDUFAF5, UPB1, ARSB, NEMF, TMEM237, CBS, EXOSC9, NPC1, USH1C, GALT, GTPBP3, SLC12A6, IGFBP7, MUTYH, HMGCS2, TGM5, ALDOB, GJB2, KATNIP, GMPPB, PEX6, PC, ISCA2, ZFYVE26, UGT1A1, TPP1, DNAH5, C12orf57, KIF1A, PAH, PIEZO2, FKRP, RETREG1, TG, PKHD1, NPC2, MEFV, ANO5, SPR, SKIC2, DCAF17, PKLR, CEP152, SEC23B, PNP, DYSF, TYR, WWOX, CYP4F22, IDUA, CLCN1, MPDZ, KARS1, CC2D1A, HEXA, DNAAF19, DST, ASAH1, PEX12, RYR1, PROC, POLR3B, MYO7A, GYS2, HPD, OXCT1, CHAT, TRIP11, SLURP1, POC1A, TREX1, RPE65, CENPF, COL11A2, FBXL4, MVK, TBC1D24, PNPO, HMGCL, CLPP, HEXB, SACS, TSPEAR, NPHP3, SLC25A42, XPC, CYP1B1, IFT140, SGSH, SUCLA2, ARV1, DNAH9, DOCK6, TRMU, TBCD, PRG4, CYP24A1, XYLT2, TAF6, L2HGDH, AGXT, LAMB3, DPYD, NARS2, KIF7, CPLANE1, SLC18A2, FAM20A, DCLRE1C, DNAAF5, IFT56, GCK, FAM149B1, PARS2, SLC26A4, DYM, NEUROG3, PKD1L1, PNPLA6, G6PD, LONP1, LAMC3, TRAPPC9, OTUD6B, SLC39A4, SLC26A3, PCCA, DLD, MKKS, TRMT1, EFEMP2, GNRHR, SLC2A10, CHRNE, PCNT, TAC3, MGP, LAMA3, TTN, TMEM70, F7, GAA, IRF8, HSD3B2, PEX5, MTR, NAGA, HSD11B2, COL4A4, COL7A1, ACY1, HYDIN, PRODH, CFAP410, MYO18B, MCCC2, SIL1, ALPL, CFTR, TMPRSS6, PRSS56, EPS8L2, NDE1, VPS13B, BCHE, USH2A, CYP2U1, PYCR1, GORAB, CPT1A, XYLT1, COQ8B

Column: 13073_2025_1529_MOESM1_ESM.xlsx-Sheet1-Unnamed_77
Genes (91): OTOF, PRUNE1, SLC26A3, IFT56, GJB2, PEX5, NBN, TMEM67, SGCA, CYP27B1, INSR, GCDH, LGI4, LOXHD1, NDUFAF1, MVK, NPHS2, PYGL, FECH, IKBKB, SGSH, PLA2G6, GM2A, CYP1B1, SMPD1, HADHB, SPINK5, TANGO2, TAC3, HBB, PROS1, PCNT, GAA, PRSS56, HBA1, SEC23B, HSPG2, SBDS, VDR, SCYL1, NRAP, TBCE, ITGB4, LPIN2, XPC, MUTYH, TRPM6, KATNIP, PAH, OXCT1, WHRN, NPHS1, G6PD, CYP2U1, CTSC, TRPM1, NSUN2, TYR, CYP21A2, USH2A, NDUFB3, CDK10, SLC26A4, RYR1, POLR3A, MLPH, TCTN1, GBA1, SLC35C1, NAGLU, MCCC2, PKLR, POLG, RNASEH2B, DST, SLC29A3, PCDH15, LAMC3, SLC25A26, TBC1D20, SCNN1A, HSD3B2, PRODH, TSPEAR, KIAA0586, NEB, NPC1, UPB1, P3H1, TPO, RIC1

Column: 13073_2025_1529_MOESM1_ESM.xlsx-Sheet1-Unnamed_83
Genes (23): RNASEH2B, RXYLT1, MTR, PRODH, HMGCS2, KIAA0586, FECH, UGT1A1, TBCE, GTPBP3, HBA2, XPC, NKX6-2, PDX1, RYR1, POLR3A, TSPEAR, RAB27A, HBB, PKHD1, MCCC2, MOCS2, SLC5A1

Column: 13073_2025_1529_MOESM1_ESM.xlsx-Sheet1-Unnamed_89
Genes (5): SBDS, RNASEH2A, FECH, PXDN, BEST1

Column: 13073_2025_1529_MOESM2_ESM.xlsx-Sheet2-Unnamed_4
Genes (94): KCNJ1, DARS1, PTRHD1, AIRE, HJV, PABPN1, PGAP3, ALDH18A1, ARHGEF9, KCNH2, SCN4A, CPT2, TNPO3, DOCK8, PROC, TOP3A, APOC2, PAX2, SPRED1, PKD1, HPDL, NFASC, APOE, CHRNE, NPHP4, CLCN1, IRF6, CSTB, F5, MC4R, EP300, ATP7B, HBA1, NF1, NFKB1, MSH2, HBB, VPS13A, SPTBN1, PDHB, SPG11, G6PD, G6PC1, FBN1, OCA2, TBCD, NOTCH3, WDR91, CYP2U1, ABCA4, KMT2D, CAPN3, ROBO3, PEX5, SETD1A, MMUT, RIT1, RP1, TUBB4A, CYP7B1, SLCO2A1, SCN5A, LDLR, MPZ, CTNND1, CASR, ALS2, DCDC2, KLKB1, GPD1, PEPD, MPL, NSD1, GATA2, HBA2, FKBP6, RYR2, NDUFA10, PTCH1, TRAPPC6B, LZTR1, CYP1B1, SHOC1, CBL, BEST1, COL7A1, NSUN2, COL6A2, COLQ, F2, ADA2, ADAT3, DNAH5, G6PC3

Column: 13073_2025_1529_MOESM2_ESM.xlsx-Sheet2-Unnamed_6
Genes (11): NF1, SF3B1, HBB, SELENON, CENPF, TTN, CFTR, HBA2, JAK2, HGD, PRCD

Column: 13073_2025_1529_MOESM2_ESM.xlsx-Sheet2-Unnamed_8
Genes (10): EYS, DMD, CLCN1, AAAS, CASK, DMPK, SCN2A, PLP1, DNAH5, MID1

Column: 13073_2025_1529_MOESM4_ESM.xlsx-Sheet1-Table_S3_Ranking_of_diseases_by_estimated_burden_This_table_presents_the_diseases_ranked_according_to_their_estimated_burden_within_the_cohort
Genes (75): NR2E3, USH2A, CYP4F22, ADAT3, F7, GNE, SPG11, CYP1B1, HBB, CFAP44, ALS2, BBS1, CFTR, ABHD12, RRM2B, MCM8, PKHD1, LPAR6, HFE, GJB2, DCAF17, RP1, SLC66A1, ATP7B, CRB1, SORD, KLKB1, MYO7A, CNGB1, TTN, ABCA4, EYS, DYSF, MRE11, CC2D1A, TWNK, SPART, CAPN3, NPHP4, DST, GORAB, UGT1A1, NCF1, TBCE, TULP1, HBA2, APOE, CNGA3, PTPRQ, WDR19, KCNV2, OCA2, ABCC2, CA2, TSPEAR, MPL, MEFV, MC4R, ANO5, CYP2U1, SLC26A3, SKIC2, C12orf57, LDHD, MGP, SLC25A42, TYR, CLN5, PKD1L1, IMPG2, MMP13, MCCC2, CBS, RSPH9, FKBP6

Column: 13073_2025_1529_MOESM5_ESM.xlsx-Sheet1-Unnamed_10
Genes (10): HBB, TUBB2B, PRKN, COL1A1, FANCG, HBA2, G6PD, CLDN14, DNAH5, TMC1

Column: 13073_2025_1529_MOESM5_ESM.xlsx-Sheet1-Unnamed_65
Genes (35): MVK, COL7A1, AGXT, SLC22A5, CRB1, CYP2U1, DST, PTH1R, RAD50, DPYD, HBA1, BTD, CYP21A2, SLC19A3, CANT1, PYGL, TYR, ACY1, OCA2, PRUNE1, CLN5, ITGB4, DHCR7, POLR3A, DYNC2H1, FECH, TSPEAR, CYP1B1, ECEL1, FANCL, PKD1L1, ACADM, PRODH, CFTR, TREX1

Column: 13073_2025_1529_MOESM5_ESM.xlsx-Sheet1-Unnamed_71
Genes (12): SLC26A4, PNPO, NEMF, NPHS1, FECH, MKS1, CYP2U1, UGT1A1, SLC52A3, DOCK6, SBDS, RETREG1

Column: 13073_2025_1529_MOESM6_ESM.xlsx-Sheet1-Table_S5_HGMD-reported_SNVs_This_table_lists_the_subset_of_unique_SNVs_from_our_cohort_that_have_corresponding_HGMD_identifiers
Genes (370): SOD1, TWIST1, MPV17, KMT2D, CYP7B1, MYH9, CHD7, BBS1, HACE1, ENG, RPGR, SCN2A, MANBA, TBCE, ZBTB18, SLC25A42, SPTA1, ADAMTS10, CRYGD, MERTK, TDP1, CCNO, INSR, TSC1, TREX1, SERPINF1, OPTN, BRCA2, USH2A, WT1, HBA1, TTN, TUBB1, RDH12, ATF6, SLC26A4, NDUFA10, C12orf57, NPC1, PROC, CFTR, GAA, THAP1, PAX2, PSEN1, PTRH2, GBA2, LDLR, PRPF8, RAD50, SPART, HGD, COL4A4, ALDH4A1, SLC4A11, FANCG, CACNA1A, RSPH9, ARHGEF9, ROBO3, EP300, MYO7A, TSPEAR, COL4A1, SLC12A3, ARL6, KCNA2, POC1B, JAK2, AGPAT2, HPS6, CPT2, F7, DNAH5, KIF1A, ABCC2, PTH, SPG7, EXT1, FBN1, ATP1A2, CNGB3, DES, PROP1, CLDN16, RRM2B, COL18A1, CYP4F22, TNNT3, LAMA2, G6PC1, DNAJC12, COL1A1, GORAB, KCTD3, GPD1, EYS, DNAH11, NLRP3, SCN5A, LRPAP1, ADGRV1, CLN6, PKHD1, KCNV2, CTSC, TANGO2, VHL, BRAF, PROKR2, MSH6, CSF1R, PQBP1, CBS, OAT, STX3, RP1, GCK, MFN2, FKBP6, TTR, RAC1, SETX, NCF1, SHOC1, SH3TC2, ABHD12, LPAR6, PPP1CB, AR, COL7A1, TMPRSS3, DNAJC17, ADAT3, TRPV4, NDUFAF6, CRX, DNAJA1, PMM2, RIT1, ADGRG1, RAB3GAP1, MRE11, LMX1B, PNPLA6, HBA2, CFAP44, SYNGAP1, VWF, TSC2, CNGA3, DCAF17, PKD1, PAH, DUOX2, IRF6, MC4R, SPG11, DYSF, DGKE, CHM, HFE, BSND, RPS26, SKIC2, PTRHD1, CENPF, RYR2, COL1A2, CACNA1D, WDR19, SLK, CA2, APOE, NPHS1, CDHR1, NOTCH3, OTX2, RUNX2, GJB2, HSPB8, ITGA2B, TPM1, WAS, KCNK4, PTCH1, VDR, CHD3, MCPH1, MCCC2, PKD2, SLCO2A1, NSD1, TYMP, PTH1R, HBB, TP63, CNGA1, ABCA1, ANKRD11, GAMT, MAPK8IP3, LTBP3, FANCD2, CIBAR1, TULP1, PTPN11, RP2, GLRA1, ABCB11, MYO15A, IFITM5, MCM8, MMUT, RYR1, SRD5A2, EXT2, BTD, COL2A1, ANO5, UGT1A1, GCDH, ORAI1, PRPF31, RLBP1, ATP8B1, ASXL1, USH1C, APC, CNGB1, TRIP13, STX11, PRPH2, TNFRSF9, TRPM6, GRXCR1, PROM1, BEST1, SCN4A, F8, NPHP4, IL12B, F5, EDA, CLN5, ADA2, ABCA4, CLRN1, GATA2, HMBS, CYP2U1, BPNT2, G6PC3, EMC10, PTPRQ, INS, ATP7B, KCNH2, SF3B1, PHEX, ACTB, IMPG2, MYBPC3, TOP3A, CDH3, TUBB2B, MGP, ZNF469, SCLT1, IFT140, MYH14, PRKN, ZMYND10, GTPBP3, PARS2, GRHPR, ARSA, MEF2C, RPGRIP1, GJB1, SORD, CABP4, PDE6C, COL6A2, TNNT2, CRB1, MEFV, TUBB4A, NF2, PKD1L1, ABCB4, CAPN3, PEPD, PRF1, L2HGDH, AEBP1, NSUN2, APOC2, G6PD, VPS13A, CYP1B1, CTSF, CTNND1, KIF22, F11, TWNK, COL4A5, JAG1, AIRE, BBS5, ACVR1, COL27A1, NPHS2, CFAP20DC, MMP13, TMC1, LBR, KCNQ2, KRT9, CFAP418, WNT7A, SLC26A3, POLD1, KLKB1, SYNE1, RHO, CASR, CYP21A2, GCLC, SGCA, TBCD, BBS9, RUNX1, COL4A3, KCNQ1, HJV, PRDX3, FGFR3, ALOXE3, CHST3, C19orf12, H4C5, F2, INPP5E, SCN1A, GNE, LZTR1, RPE65, OPA1, CC2D1A, MPL, TYR, BRCA1, DST, HMGCL, PDE6B, CERKL, THPO, COLQ, SACS, AGA, SLC66A1, OCA2, CBL, NF1, ALMS1, VPS13B, UGDH, CHRNG, HSPB1

Column: 13073_2025_1529_MOESM7_ESM.xlsx-Upgraded_ALL-Gene
Genes (183): ALDH18A1, REEP6, LDHD, PPARG, APTX, PDHB, CLN6, TNPO3, H4C5, SORD, UNC13A, HSD17B4, LZTR1, AR, SCN4A, SPTB, PEX5, NOTCH3, LBR, ZNF408, CDK5RAP2, RYR2, CYB5R3, PDE6C, RLBP1, CLDN14, COL6A2, WNT1, MFN2, ALS2, CLCN1, MCM8, SCLT1, SHANK1, SPG11, COL4A5, COL4A3, CDHR1, ALG11, SLC4A1, COL5A2, LTBP3, SPINK1, UGT1A1, RRM2B, ATP1A3, HACE1, FLT4, RDH12, TNFRSF9, COL4A4, SPTLC1, STX1B, CAPN3, OAT, STX3, SLCO2A1, SCN2A, FANCG, CNGA3, KIF22, ARL6, SHANK2, GRHPR, VHL, KCNJ13, PNLDC1, CLN5, KCNQ1, GUCY2D, IMPDH1, APOC2, IFT54, DES, GPIHBP1, ATP6V1B1, THPO, SERPINF1, COL7A1, MYBPC3, MAPRE2, MCFD2, FLNB, CACNA1A, PHEX, WT1, EYS, SGCA, CSMD1, LRRK2, F2, BEST1, TP63, LRP4, TBC1D2B, TWNK, HSPB8, KCNJ1, SCN1A, MCCC2, TRIP13, TDP1, CDK13, COL4A1, ANO5, COMP, PNPO, CASR, COL2A1, HPDL, DNAH5, PMM2, ALDH3A2, GCLC, GTPBP3, CBL, NF1, MAG, SCN5A, FBN1, PRPH2, SACS, CLCN5, TUBB1, KMT2D, EZH1, ATP8B1, PRCD, ABAT, FKBP6, OTULIN, PHKA1, PKD1, SHOC1, ZBTB18, MT-ND1, DSC3, WDR19, ACAD9, HCN4, TRAPPC6B, ZIC3, TTN, ATP7B, NBEAL2, WDR59, CYP2U1, FASTKD2, RTEL1, EZH2, DNAJC19, DNAJC17, CSF1R, DNHD1, GAA, VPS13B, TYMP, ADA2, MSH2, MERTK, THAP1, ABCA4, PROS1, CTNS, CAMTA1, RHO, BBS9, ADGRG2, SEMA6B, COL1A1, VPS13A, UGDH, PAX2, PROKR2, DST, KIDINS220, INPP5E, TCAP, HAMP, KIT, LMNA, PTH1R, GNAS

Column: 13073_2025_1529_MOESM7_ESM.xlsx-Downgraded_ALL-Gene
Genes (173): SYNPO, CDH9, KLF8, SMO, MTCL1, GLI2, DERL3, ZDHHC15, ANLN, ZNFX1, VAMP4, SOHLH1, TNMD, SMARCA1, PKHD1, CILK1, TENM2, CFAP184, KCND1, NFKB1, KCNC2, HMGA1, DIABLO, LDLR, P2RY13, DMTF1, CHAF1B, TMPRSS9, KIF13B, ANKS6, ANKRD17, SYNJ1, PPP2R3C, DVL2, NEK10, DSCAM, UBR4, SETD2, ECI1, SCN1A, KCNC3, HYDIN, KIF19, CHD4, VPS51, BPTF, FBXL22, CTSK, DNHD1, DMRT2, SRD5A3, NOTCH3, GSTM2, TTN, LOXL4, DMKN, CHD5, SAMD12, PAK1IP1, SIRPB2, CAPN3, WDR73, KIAA1549, PTPN12, TMEM130, SMCHD1, SLAIN2, HDAC4, POC1B, FBN2, APOA5, MERTK, COL12A1, RNLS, EFNB2, PLK1, IQSEC3, SRRT, CAMK2B, NEK1, RNF213, CIT, SELENON, PDK3, WHRN, TAF1, LDB3, DCAF17, ICE1, GBF1, PROKR2, SLC33A1, PLEKHF1, CABP1, NDUFA13, EFHC1, F5, DSP, RBM14, TRIP12, ASB3, COL2A1, RIMS2, MMACHC, FMO4, AARSD1, SALL3, KLF4, MAGEE2, STK11, CEP41, NLRP12, BLK, AIPL1, SNRNP200, USP2, CACNA1G, ZNF341, SLC11A2, INO80, PLXNA3, DSCAML1, PLEC, CLCN1, GRTP1, RAD51, KIF1A, TGM6, KCNC4, LCA5, ABCA4, ATP7A, RIN1, TTLL6, ARK2C, DNAJA4, TTLL10, TNFAIP3, JUP, STAG2, GCKR, VWF, ELFN2, ZNF408, KDM2B, FAM47C, DNMT3B, SPATA3, VHL, EIF6, TRRAP, CFAP221, ATL1, MARK1, APOB, KCNE1, TRIO, ACAD9, DNAH10, SETX, TLN1, FCSK, ASTN2, CERKL, FOXB1, THOC3, ACMSD, RASIP1, HBA1, MAP7D3, MYT1, UNC13B, CALM3

Column: 13073_2025_1529_MOESM7_ESM.xlsx-Upgraded_final-Gene
Genes (32): TWNK, ATP8B1, NOTCH3, BBS9, FKBP6, OTULIN, REEP6, CAPN3, SPINK1, ACAD9, KCNJ1, SCLT1, ALDH18A1, ADA2, ATP6V1B1, MAG, FLNB, RDH12, CLN5, CYP2U1, CLDN14, ZNF408, SLCO2A1, WNT1, GTPBP3, CYB5R3, VPS13B, HACE1, ALS2, KCNJ13, VPS13A, CNGA3

Column: 13073_2025_1529_MOESM7_ESM.xlsx-Downgraded_final-Gene
Genes (16): SNRNP200, SETX, AIPL1, ATL1, CERKL, KCNE1, ANKS6, HBA1, SRD5A3, CLCN1, LCA5, SMO, RIMS2, WHRN, ABCA4, POC1B

Column: 13073_2025_1529_MOESM7_ESM.xlsx-others-Gene
Genes (19): PTPN23, DNAJC17, ZNF408, CIBAR1, FRY, LMNA, LRP2, NEK10, SLK, ABCA2, MUSK, SCO1, CNTNAP1, CFAP20DC, PLP1, WDR91, BRWD3, VPS13B, DHX32

Column: 13073_2025_1529_MOESM9_ESM.xlsx-Sheet1-Unnamed_3
Genes (44): COL1A1, DCAF17, MC4R, CALR, MPL, AIRE, CRX, MT-ND4, MYO15A, HNRNPU, CYP1B1, COL4A1, CASR, HBA1, HBB, MERTK, ABCC2, LMNA, CYP21A2, ABAT, F5, ORAI1, NOTCH3, OCA2, NF1, MFN2, G6PD, FBN1, CLDN14, FANCG, TUBB2B, CNGB1, ALS2, COLQ, NPHS1, ADAT3, ABCA4, DSC3, CFAP20DC, F11, CBS, ZEB2, RLBP1, CYB5R3

Column: 13073_2025_1529_MOESM9_ESM.xlsx-Sheet1-Unnamed_5
Genes (39): NPHS2, VWF, MAPRE2, HGD, NF1, MT-ND6, TTN, UGT1A1, CENPF, PRCD, MYO7A, DMPK, JAK2, MYH14, HBA2, ABCA4, KIDINS220, PALB2, SPTA1, RDH5, SF3B1, OPA1, HBB, CFTR, GRXCR1, RUNX1, SLC26A4, HUWE1, CYP4F22, SELENON, HPS6, ZIC3, PTH1R, CBS, ENTPD1, DES, NF2, SORD, GLMN
